Paper: PMC3278384
Gene lists read by software from the paper's tables and supplementary files (Rummagene). Names were converted to human gene symbols, whatever the organism studied; row order is not kept.

Column: 1476-511X-10-246.nxml--Gene
Caption: Biotech, Beijing, China according to the manufacturer's instructions. The hepatic mRNA levels of PPARα, CYP4A**1**  Primer sequences used for real-time RT-PCR analysisPPARαCYP4A10CYP4A14FGF21SIRT1PGC-1αFASPI3KOPNCOX-2adiponectinHO-1GAPDH
Genes (8): ADIPOQ HMOX1 FAS PTGS2 SIRT1 FGF21 SPP1 GAPDH
